Paper: PMC11065266
Source: Rummagene, which extracts columns of genes from supplementary tables. Genes are given as human symbols even where the study used another organism, and not in the table's order.

Column: pgph.0002738.s001.pdf-0-Please_tick_or_circle_the_appropriate_response
Genes (7): KRT1, KRT10, KRT3, KRT4, KRT5, KRT7, KRT9

Column: pgph.0002738.s001.pdf-8-Unnamed_0
Genes (6): C2, C3, C4A, C5, C6, C7
